Gene lists read by software from the paper's tables and supplementary files (Rummagene). Names were converted to human gene symbols, whatever the organism studied; row order is not kept.

Genes (6): CTLA4, DPP4, FAS, FOXP3, SELL, TNFRSF18
Column: v1.xml-Table_II-Phenotype

Paper: PMC2703678
